Paper: PMC13634777
Source: Rummagene, which extracts columns of genes from supplementary tables. Genes are given as human symbols even where the study used another organism, and not in the table's order.

Column: mmc1.docx-0-Gene
Genes (20): STAR, HMOX1, CYP11A1, ESR1, PCNA, HSD17B1, FSHR, ESR2, CCND2, NQO1, TJP1, IL6, BAK1, CAT, CYP17A1, CCND1, HSD3B1, CYP19A1, MUC2, CDK2
